Paper: PMC5240251
Gene lists read by software from the paper's tables and supplementary files (Rummagene). Names were converted to human gene symbols, whatever the organism studied; row order is not kept.

Column: 13024_2017_Article_150.nxml--ISOFORM
Caption: carriers that transport an electron from cytosolic NADPH to reduce oxygen to superoxide anion [**1**]  Tissue and cellular distribution of NOX isoformsNOX1NOX2NOX3NOX4NOX5DUOX1DUOX2
Genes (7): DUOX2 NOX1 DUOX1 CYBB NOX4 NOX5 NOX3
